Source: Rummagene, which extracts columns of genes from supplementary tables. Genes are given as human symbols even where the study used another organism, and not in the table's order.

Genes (939): PTPN11, RANBP1, CDK6, ZFAND3, FANCI, UBA6, ALDOA, CPOX, SUCLG2, OGT, FBXO6, POLDIP2, ZBTB14, STMN2, UGGT1, PPME1, ACLY, ILF2, FUOM, ZCCHC9, TRIM65, NFX1, COMT, TNPO3, IKBKG, ACTR2, ZMYM3, RPS8, RPL34, PDHX, TRIM25, SMYD3, DTL, RPS16, YTHDF2, MAPRE2, CSE1L, RPL31, PSMD7, CCT8, DNAJA1, CBFA2T2, MAGEC2, SIAH1, TBK1, FLCN, CDAN1, FTH1, IPO7, CHMP1A, EIF3F, ZNF354A, CTU2, NOTCH2, NFXL1, SERPINB6, ZFP92, TRMT2A, RPL7A, TRAF6, RBM22, ZNF239, ATP5PO, APIP, H4C1, SEC16A, SF3B4, DIS3, JAG2, PGK1, YWHAZ, MAEA, ABL1, MDK, ZNF823, RPL19, PHF6, IER5, CRELD2, EEF1G, NT5DC2, BABAM1, SHMT2, SFN, NDUFS7, RUFY1, BAG2, CCT7, ACAT1, MIS18A, RUFY3, ATP5F1A, ILK, HTRA2, NAGPA, RNF126, TNFRSF8, PC, TRAF5, LRP4, MEX3B, CIAO1, MTFP1, TGFB1, TOP2B, LTBP3, CAVIN2, RNF216, PARVB, RCHY1, NUDC, ZRANB2, CD320, MAP1B, ZNF773, ZNF273, MYL4, ZNF8, GMDS, PRMT5, PPIL1, SNRPD1, DMD, EGLN1, PRKCI, NUP43, TIMP1, YWHAB, TMEM126A, MYH9, OXA1L, AIFM1, PIP, COPZ1, RUVBL2, PML, CCT6A, HNRNPK, UBE2I, TRAF4, LCP1, MCMBP, CDC37, H3C15, ZNF609, MYL6, TRIM56, SF3A3, PSMD13, BUB3, ZNRD2, NENF, HSP90AA1, XRCC5, RPS18, RPS15, YWHAQ, SEC11A, GCAT, NCOA4, TUBA1C, PGAM5, KCTD5, LAMB2, GRPEL1, MRPS10, MAGEA9, IGF2BP1, NME1, PA2G4, ARMC6, EEF1B2, L3MBTL3, SHC2, TNFAIP3, DUT, GCN1, PCSK9, ANKRD27, WARS1, ALKBH4, VARS1, MRPS35, SP6, ABHD14B, CBX3, MAGEC1, SIAH2, TUBA4A, PDLIM1, SLC25A1, PSMA1, SERPINH1, VWDE, NOTCH3, MTPAP, RPS11, PLSCR1, ESD, ZKSCAN1, NADK, TIMM17B, RPL36A, DRG1, MRPS17, BLVRB, RPL13, RPS24, HNRNPD, ACP1, ECH1, LAP3, FBXL19, TRMT10C, RFFL, HAX1, PSORS1C2, XRCC6, GATA1, UBE2G2, METAP1, SUMO1, CCT4, ZKSCAN4, LRP12, LANCL2, CNBP, TGFBR1, RPS20, RPS23, DNAJC10, DUS1L, SMARCC1, NDUFAF3, KCTD9, CKAP5, NUP50, RXRB, HNRNPM, MRPL20, ACOT9, EEF1E1, DIMT1, ENO1, RPS14, MAPK1, SMG7, SERPINB9, UBE2L3, DDOST, DYNC1LI1, ZKSCAN3, ECI2, MAD1L1, TRAF2, ELOB, PRDX1, RPL7, PRAME, SLC25A11, RFC3, DUSP23, CNP, DLAT, MRPL17, RRP12, GRB2, HDHD5, DNAJA3, AGRN, HSPA8, BRIP1, KARS1, DNAJC7, RNF166, PDIA6, AFG3L2, SLC25A21, TMLHE, BCAT1, ATXN10, TFB2M, TFAM, RPL22, ZNF629, ZNF696, IPO9, GEN1, SMC2, RPS13, TIMM17A, ROCK1, NDUFB5, ZNF408, TUT4, GAPDH, LANCL1, TRIM5, ALDOC, ADGRE2, PPIL3, SET, RNF169, SHARPIN, CALU, TXNDC12, STRAP, PRDX5, LMO2, CRIPT, LRRC59, ZFP14, PRR14L, TRIM11, GCLM, MFGE8, CIAPIN1, ZNF771, PIN1, MATR3, NIPSNAP2, PSMD5, PDCD6, RACK1, CIAO2B, TCEA1, IGF2BP3, KEAP1, GATD1, HNRNPU, ZNHIT6, GSTP1, UBL4A, DCAF7, CXXC5, C9orf85, KRABD3, HEXB, ADAMTSL4, S100A8, WDR77, HMBS, WDR5, TRIP6, GAB2, UHRF1, ZNF669, IARS1, PSMA5, ACTG1, HNRNPA2B1, MAZ, SLC30A1, POLR2I, ZC3H4, SP1, PDLIM7, CRELD1, PRDX6, TTC27, TK1, PFDN5, PRDX4, OAT, ZNF655, IPO8, ATP5F1C, SMARCAD1, POLR2B, ZMYM2, ZSCAN26, RPL15, CAND1, OTULIN, CLTA, PSAT1, RPL30, HIC2, PSMA2, NOTCH1, TNFRSF10A, ZNF670, RPL13A, RNF41, RPS6, PUS1, OIP5, RAD50, LAMC1, NPM1, POF1B, MRPL49, FAM76B, HNRNPAB, PHKB, HSD17B10, TPM3, USP19, SPRYD7, TALDO1, ZNF691, RNF187, GLRX3, CS, HTATSF1, MRPL18, ATRN, SF3B1, GRN, SKP1, EHMT2, ZNF444, YBX1, RNF138, TRIP13, RCC1, CRK, TLN1, UNK, RPL23, RPL18, PTGES3, PPP6R2, CBX5, HCFC1, CRIM1, TUBB6, NDUFS3, HSPD1, AMMECR1, UBOX5, FAM193B, TFPI, FIZ1, RBM25, IGBP1, MRPS9, PARP9, NUCLEOLIN, PKM, TCP1, GID8, RPL8, LIMD1, TBKBP1, CSNK2B, HNRNPA3, POLK, RBBP6, MKRN2, HSPA4, BUB1B, BTK, IPO5, TRAFD1, UCHL5, SF3B2, SUCLA2, IGFBP4, ATP5F1B, EIF2S1, ZNF143, CHCHD4, CCT5, RPL10A, EWSR1, COPB1, DNPEP, MARF1, RPS3, RNH1, KIF4A, SUB1, TUBB, TRAPPC6B, TCERG1, GRAP2, IMPDH2, PI4KA, TRIM33, JAGN1, SERBP1, EMD, TRIM24, RAD54B, FHL1, RPL6, RPL5, POLR2H, ZNF566, ZNF74, DIAPH1, ARMC8, CRIP2, ALAD, PPIA, PHGDH, PFDN2, ATP5F1D, RACGAP1, TRAPPC1, CBR4, BRIX1, RPL17, YWHAE, WDR26, LTBP1, LIMS1, ARCN1, TUFM, PRPF40A, UBR5, NARF, SSB, SLC25A3, SNRPD3, SETD1A, TRIM58, RFC5, RPL12, SMARCB1, LYAR, RPL35, PHB2, RPS9, SDF4, HSP90AB1, CBFA2T3, TOP3A, RHOG, COPE, RPL28, PRMT2IP, MGRN1, NISCH, PCNA, CKB, SLC25A5, ENAH, MRPS22, HNRNPL, POLR1C, HSPBP1, RPS15A, PCBP1, FECH, FHL3, NDUFA12, DNMT1, SNRPA1, ITPK1, RPIA, SFXN1, CLTC, YWHAG, CTU1, GPN1, MCM7, CAPN15, CUL5, TTN, ZNF316, ZNHIT2, DNAJC13, CBL, MMS19, NUDCD2, RUFY2, NDUFS2, NAA40, HSPB1, LRP10, PELO, ZNF599, TOP2A, HSP90B1, MRPL43, FAM76A, FAF2, HYOU1, ZFAND6, WIZ, LDLR, INTS3, ZYX, RPL9, TRIM44, ZFAND2B, MBNL1, PPP2R1A, BACH1, SF3B3, HLTF, TRIM38, UHRF2, GPX4, LSM4, PARP1, KPNA4, RNF4, TPR, CCT3, SNX11, SPTLC1, SQSTM1, RNF113A, HSD17B8, CAVIN1, SLC25A13, NUBP2, PSMD11, RMI2, TRMT1, MTMR4, PRDX3, RANBP9, U2AF1, HMMR, DYNC1H1, LASP1, PXN, ZNF467, RPS25, DIABLO, FANCL, RCN1, NFATC3, NME3, ZC3H8, PRKDC, PSMC4, CUL1, STAT3, UNKL, ZEB2, OTUD7B, DNAAF2, CSNK1A1, ARF4, AHSA1, TRAF3, TRIM4, AK2, EBNA1BP2, SPTLC2, LRSAM1, YWHAH, SIVA1, MORC3, TIMM21, ATP6V1H, N4BP1, RPL23A, PPA1, LTN1, LAMB1, EEF2, TES, CARS1, ARGLU1, PSMD14, C1QBP, PSMD6, SNAP23, PPHLN1, KPNB1, FTL, RPL24, KPNA1, CHAMP1, EHMT1, CFL1, UMPS, RBCK1, MTMR3, NPM3, AIMP1, GART, WDCP, FER, TANK, CAD, METTL13, BABAM2, LRPPRC, FHL2, PIK3R2, TUBB4B, NOAZFP, ATP5PB, ZNF24, EPRS1, UIMC1, DEK, MSH2, RAE1, DNAJB11, SPC24, TROAP, RPS5, FIS1, STMN1, RFC4, DDB1, PROS1, ARHGEF2, ZNF460, SUSD1, HBZ, MRPS11, TRAPPC3, DDX5, KCTD2, TCF19, FASN, CEP152, TFRC, RPL27, TAGLN2, IDH3B, RPL3, PPIP5K1, FTSJ1, NUBP1, IPO4, TWSG1, PCMT1, STX18, H2BC12L, TRIM21, TIMM44, CCT2, RARS1, SLC1A5, CDK7, ITGA2B, NUP214, SDF2L1, PAICS, ZC2HC1A, CTPS1, TUBB3, TACC3, ACTBL2, UFD1, RMND5A, RPS19BP1, STIL, EDARADD, DSTN, XPO5, HADHA, RPL14, PSTPIP2, RUSC2, UQCRC2, CRKL, MRPS31, LTBP4, RAN, SLC25A12, ZC3H14, SAE1, CARM1, XPOT, REEP6, ADAM17, CSRP1, RPL27A, ITGB5, HSPA5, RNF220, RPS19, TSPO, TBCD, PPP6C, FLAD1, RNF31, PIK3R1, TNIP2, PSMC6, KPNA3, PPP6R3, ACOT13, ZNF646, POGK, NEK9, UROS, HBE1, HADHB, DPM1, ZNF141, PHKG2, DHX9, RPS7, ASNS, PIP4P2, HSPH1, ACTL8, PRDX2, PDLIM2, ZNF195, MDH2, EHHADH, CYLD, USP7, KIF11, MUL1, VASP, RANGAP1, ZNF391, ADAM15, RNF114, EIF6, PLD3, SSR1, CCN1, FURIN, LRP8, LIN28B, CANX, RWDD4, RSL1D1, FNIP1, POLE3, TRIM47, ITGB1, TUBB2A, ATP2A2, RANBP2, ABRAXAS1, BUD31, GANAB, INPPL1, TRIM67, MSH6, ACAT2, HSPA9, ZNF76, CDCA2, TMEM70, IBA57, IDH2, ABLIM1, LAMTOR1, FUS, EGFL7, MICALL2, GTSF1, RANBP10, STOML2, KDM3A, NMD3, RSU1, PNMT, RPL18A, RPS2, RPL32, INTS7, FLNA, GGNBP2, GEMIN6, LARS1, CALR, SSR4, HRC, SLC25A22, RPS3A, LRP5, HNRNPF, ZC3H7B, RIF1, PDIA3, EEA1, TRAP1, EEF1D, PSMC5, MEGF8, RPL4, POLD1, INPP4A, LIMD2, XPO1, RCN2, CTSZ, DAP3, REPIN1, DTX3L, LRP6, FBXO5, HECA, SMARCC2, SHC1, SRP14, BCR, FLNC, ZFP1, RIC8A, GOT2, ZNF526, KPNA2, MRPS28, RPL11, RPN2, CCAR2, CDK1, RUVBL1, ZNF787, BIRC2, AIMP2, PDCD2, PLK1, SUCLG1, MUC16, TRIM28, FBXO22, PDLIM4, ARL2, PURA, MRPL23, CSNK2A1, ZC3H18, CD59, RNF5, SLC4A1AP, RPL21, CSNK2A2, ERAL1, ZC3HAV1, TIMM50, RPN1, RNF14, ZNF672, IDH3A, ZNF428, CCNH, DSG3, RBBP8, DNAJA2
Column: 1478-811X-11-30-S5.xlsx-Gab2_IP_1µM_protein_groups-Gene_names
Caption: electrophoretic mobility compared to the docking protein in lysates from IM or DMSO treated K**5**  Additional file 5: Table S5Gab2 protein-protein interactions, imatinib and dastanib compared to DMSO treatment. Protein identification and quantification information is shown. SILAC ratios of proteins identified in Gab2-HA immuno-precipitations of IM (1 μM) and DST (0.01 μM and 1 μM) treated versus DMSO treated cells are depicted. Proteins exhibiting inhibitor sensitive interactions are highlighted (p<0.05, BH corrected)  Click here for file

Genes (917): PCSK9, MIS18A, PPHLN1, CCT5, KEAP1, LRP4, LTBP3, ZC3HAV1, DNPEP, NOTCH1, PML, ATP5F1D, POLR2I, MAPK1, CTSZ, RPL11, ADAM17, PURA, EEA1, POLR2H, GPN1, BUB1B, EMD, RPIA, MRPS11, UNKL, MAGEA9, FASN, RUFY3, PSTPIP2, PHB2, GAB2, ZC3H14, DUT, RIF1, RACGAP1, UBL4A, ATP5F1A, DIS3, HNRNPF, MYH9, SF3B1, SHMT2, PPP2R1A, UBE2I, RCN1, ARL2, NAGPA, DIABLO, TRAF5, SF3B3, EPRS1, REPIN1, ZFAND6, METTL13, CAVIN2, PSMD7, HNRNPL, RPL23A, ZNF823, MBNL1, LIMD2, XRCC6, GMDS, RANBP9, TNPO3, ZNF787, NIPSNAP2, FIS1, DIAPH1, KPNA2, RNF220, GGNBP2, MUL1, ARHGEF2, LIMD1, UIMC1, BCR, TBCD, YBX1, RNF41, TUBB3, ZNF74, RPL5, ITGA2B, RNF169, KRABD3, MKRN2, YWHAZ, SERBP1, SDF2L1, GOT2, ZNF195, HSD17B10, RARS1, TRIM25, HDHD5, UROS, PFDN5, REEP6, CLTA, TTC27, MCM7, FAM76B, EDARADD, DNAJC13, ZNHIT2, MRPS28, ADGRE2, CSRP1, PRDX1, LRP8, PRMT5, GANAB, BTK, FLCN, NEK9, UNK, NADK, MTMR3, PSMD6, MYL4, TRIM44, CCT6A, ZRANB2, PDIA3, CAPN15, DNAJB11, PLSCR1, TIMM21, S100A8, ZNRD2, RAD50, SNRPD1, TUFM, SPTLC2, TRIM11, RPN1, MEGF8, ZSCAN26, CBFA2T2, UBOX5, RBCK1, SMC2, NUP50, EIF2S1, WIZ, FAF2, FHL2, TRIM4, TWSG1, CCT7, CPOX, RFFL, AGRN, KIF4A, CDK7, HSPA4, COPE, CAVIN1, PHKB, HNRNPM, ZNF273, SF3B4, MRPS35, PROS1, TRMT2A, CDAN1, TRAPPC1, WARS1, TUBB4B, RPL32, RUFY2, SUCLG1, ATP5PO, DMD, RPL8, STOML2, CDK6, GCN1, RPL36A, RCN2, FHL1, RFC5, HNRNPD, FANCL, PTPN11, CAND1, RPS11, ZMYM2, CSNK2A2, SSR1, TIMP1, LASP1, MTPAP, STIL, MAEA, AMMECR1, FHL3, PRMT2IP, RUSC2, PLK1, DDX5, SNX11, LRPPRC, UBE2G2, ASNS, ABL1, TRIM47, RPL18, PHKG2, CALR, RPS18, OAT, C9orf85, RPL12, LRP5, U2AF1, ATXN10, NUP214, PPA1, TOP3A, ZKSCAN4, TRIM67, EEF1G, CSNK2B, RPS2, HNRNPAB, CALU, ACAT2, TIMM17A, HMBS, RPS24, SLC4A1AP, PXN, PA2G4, SUCLG2, UMPS, DIMT1, PRKCI, TOP2A, RANGAP1, N4BP1, ANKRD27, HADHA, HSPA5, NDUFB5, DPM1, PUS1, PDLIM2, ZFAND2B, SMARCC2, ZNF526, RPL7A, DNAJC10, ZNF669, PRPF40A, ZNF143, CBL, GEMIN6, ZNF691, TFRC, HNRNPK, FLNA, RPS13, MRPS10, CYLD, KDM3A, TRAPPC6B, ZNF316, FTH1, BACH1, GATA1, PRDX4, TRIM38, UQCRC2, ZBTB14, SNRPD3, LDLR, ZFP92, PSMC4, DUS1L, RPS16, SLC1A5, IGBP1, HEXB, H2BC12L, SUB1, CIAPIN1, LAMTOR1, ZC3H8, HSPD1, KCTD2, CTPS1, CCT2, RUVBL2, POF1B, PIP, SHARPIN, UBA6, HSP90B1, IARS1, UHRF2, RPL28, RNF166, IDH2, ZNF467, SSB, DRG1, FLAD1, DSG3, PPP6C, TSPO, GPX4, RCHY1, HRC, NPM3, CTU1, GATD1, RRP12, ZNF646, TNIP2, RSL1D1, RPL10A, PELO, SLC25A13, TMEM126A, ALDOA, MORC3, DNAAF2, DTL, PNMT, RFC4, PSMA2, ZNF609, TRIM28, FBXL19, TROAP, RPL17, LANCL1, PARP9, TRAF4, CD59, MATR3, RMND5A, SLC25A21, ACTBL2, ATP2A2, ZNF239, EEF1D, SUCLA2, VARS1, ZNF629, STAT3, GART, CFL1, NME1, ARMC8, PRDX6, TGFBR1, XPO1, IGF2BP1, IGF2BP3, SMYD3, RNF31, RPL18A, RPS7, SQSTM1, GEN1, RPS6, ZNF672, FTSJ1, SLC25A12, TRAF3, TRIM56, IPO9, PPP6R3, RNF113A, DDB1, RNF216, EHHADH, CANX, NDUFS2, ZFP1, LAP3, LTBP4, ACP1, RUVBL1, RPS3A, TUBB, HMMR, RNF4, MSH6, RPS8, AHSA1, RHOG, ECI2, TUBB6, FURIN, SLC25A1, EGFL7, KCTD5, SMARCAD1, MARF1, ZNF670, RPS15, FAM76A, TNFRSF8, NUBP1, RNF187, ITGB1, BAG2, BUB3, PPP6R2, TRMT1, LMO2, SMARCB1, SERPINB6, XPOT, MRPL23, MDH2, BUD31, MYL6, DLAT, FUS, CS, MRPS31, POLE3, LARS1, PSMA1, CXXC5, NENF, RPL31, RPL15, CIAO1, CDC37, TBKBP1, ESD, ERAL1, PDCD6, SHC1, LCP1, ABRAXAS1, TMEM70, RPL34, XPO5, DHX9, POGK, LTN1, GCLM, SP6, LYAR, PC, FIZ1, PDCD2, TUBA4A, CHAMP1, TRIM21, RANBP10, RNH1, MGRN1, UHRF1, PIK3R1, IPO4, GAPDH, ENO1, TGFB1, RPL27, TNFRSF10A, SSR4, RBM22, CSNK1A1, OTUD7B, PPIA, PHF6, INPPL1, NFX1, DEK, RPL22, DCAF7, HTRA2, NPM1, XRCC5, RPL4, PCBP1, ZNF696, SERPINH1, RPL6, STMN1, RMI2, SPTLC1, SNRPA1, PCNA, RPL35, SDF4, YWHAH, PSMC5, HTATSF1, RPL21, ACTG1, CRK, RNF14, MRPS22, CUL1, CBFA2T3, NUDC, TOP2B, HSPA8, TIMM50, EGLN1, CBR4, PCMT1, EEF1B2, IKBKG, RAN, KIF11, SP1, RPS25, OIP5, GCAT, PFDN2, HSPBP1, TLN1, TCEA1, LIMS1, ITPK1, RANBP1, ZKSCAN1, POLR1C, TXNDC12, CRIP2, SLC30A1, EHMT2, NOAZFP, YWHAQ, SMG7, SUSD1, LANCL2, CLTC, YWHAE, DNAJA2, FTL, LTBP1, ZFAND3, MFGE8, CKAP5, ZNF8, FAM193B, PRDX5, RANBP2, MRPL17, MRPS9, PAICS, MRPS17, WDR77, SF3A3, NISCH, RPL27A, RPN2, LIN28B, METAP1, OXA1L, RCC1, KPNA4, PIP4P2, LAMB2, ZNF655, AK2, IDH3B, PRDX2, PSMD5, MAP1B, TFB2M, SLC25A3, RPS5, CNP, YWHAB, CBX3, PRDX3, VWDE, PSMD13, ILK, MDK, CCT4, TIMM44, PSMC6, ARCN1, CCAR2, WDCP, GLRX3, PPIL1, IPO5, SETD1A, RIC8A, ZKSCAN3, ACOT13, L3MBTL3, MAPRE2, PIK3R2, EIF6, ZNF460, GTSF1, POLDIP2, NME3, PGAM5, EIF3F, JAGN1, PARP1, TFAM, IDH3A, HSP90AA1, ACTL8, COPZ1, DNAJC7, ZC2HC1A, HADHB, ZNF24, CCN1, ZC3H4, SUMO1, DTX3L, ALDOC, RAD54B, RNF138, POLR2B, TRIP13, RWDD4, SMARCC1, RSU1, DAP3, ECH1, RPL13, TRAF6, AFG3L2, BRIP1, PIN1, TUBA1C, MRPL20, YWHAG, EBNA1BP2, PSAT1, ACAT1, LRP12, FNIP1, RPL3, PDLIM1, STRAP, CAD, ZC3H18, UGGT1, ZNF566, CUL5, RPS19BP1, SERPINB9, LSM4, MEX3B, TUT4, KARS1, ATRN, RPL23, ATP6V1H, GRAP2, ARF4, SLC25A11, NDUFS3, KCTD9, TCP1, FBXO22, OTULIN, ATP5F1B, TTN, PARVB, ZNF391, POLD1, ACTR2, CRIPT, NDUFS7, DUSP23, VASP, LRSAM1, GRB2, PSMA5, NMD3, DNAJA3, MTMR4, ALAD, MCMBP, ELOB, LRP6, TRIM58, RPS3, IGFBP4, TRIM65, ZNF771, TAGLN2, ZMYM3, NDUFAF3, ROCK1, CHCHD4, ADAMTSL4, WDR5, FER, TPR, SLC25A5, HSPA9, EWSR1, MAGEC2, TMLHE, CRELD1, ZNHIT6, PPIP5K1, CARS1, ZNF354A, RUFY1, SKP1, PDLIM7, ZCCHC9, RNF114, GRN, TRAPPC3, PPME1, RPL14, CKB, SEC16A, JAG2, USP7, MRPL43, RPS23, MRPL18, COMT, CCT3, RPL9, ZNF444, OGT, TRAP1, SF3B2, SHC2, ABHD14B, PLD3, SET, INPP4A, HSPH1, TALDO1, ITGB5, CSNK2A1, FUOM, COPB1, ATP5PB, C1QBP, PSMD11, LRP10, PHGDH, UBR5, RXRB, GRPEL1, HNRNPA3, NFATC3, EHMT1, NAA40, AIMP2, CDK1, BABAM1, IMPDH2, NCOA4, TCERG1, SIAH2, RPL13A, HYOU1, RBM25, ARMC6, CSE1L, RPS15A, HSPB1, HNRNPU, CCNH, CHMP1A, CIAO2B, CD320, ACLY, SFXN1, ZC3H7B, TANK, CBX5, PSORS1C2, TUBB2A, ATP5F1C, PPIL3, RACK1, RPS20, PGK1, RNF126, MAGEC1, HLTF, IPO7, NT5DC2, SAE1, ZYX, HAX1, TRAF2, RFC3, MICALL2, LAMC1, RPS9, GID8, DDOST, HCFC1, SPC24, EEF1E1, TPM3, RPL30, LRRC59, TK1, TRIM5, TRMT10C, CTU2, NOTCH2, CNBP, DNMT1, HBZ, TNFAIP3, NOTCH3, NFXL1, MTFP1, TES, PDIA6, PKM, IBA57, DSTN, NDUFA12, EEF2, RPL7, PRAME, ALKBH4, CARM1, LAMB1, USP19, TRAFD1, MSH2, TBK1, BCAT1, DYNC1LI1, PTGES3, TIMM17B, SEC11A, H4C1, ZEB2, FLNC, WDR26, IPO8, STX18, POLK, APIP, CRIM1, FBXO5, KPNA1, MMS19, TACC3, ZNF428, YTHDF2, CDCA2, RBBP8, FBXO6, CCT8, FANCI, PDLIM4, ACOT9, SPRYD7, RPS19, RPL24, DYNC1H1, UFD1, BABAM2, TRIP6, BLVRB, ZNF76, HSD17B8, GSTP1, BIRC2, NUCLEOLIN, BRIX1, MAZ, ADAM15, RPL19, TRIM33, NUDCD2, ILF2, MRPL49, PRKDC, CRELD2, TCF19, HNRNPA2B1, RNF5, AIMP1, ENAH, TRIM24, NARF, HECA, DNAJA1, TFPI, RPS14, RAE1, HBE1, AIFM1, SRP14, CRKL, NUP43, UBE2L3, PRR14L, SIAH1, RBBP6, KPNB1, PI4KA, SNAP23, NUBP2, KPNA3, FECH, CEP152
Column: 1478-811X-11-30-S5.xlsx-Gab2_IP_0_01µM_protein_groups-Gene_names

Genes (72): MAP2K6, PRKCE, CDK6, RPS6KB2, MAPK12, PIM2, GSK3B, NEK2, MAPK10, PRKD1, PAK4, MAP2K4, EPHA7, PRKACA, CLK1, CSNK1E, CSNK1A1, PRKCB, MAPK13, RPS6KB1, MAPK9, MAPK1, PRKACB, ATM, PRKACG, PRKCI, STK4, CAMK2A, CILK1, PAK3, GSK3A, PAK5, CAMK2G, PRKAA2, MOK, PAK2, EPHA6, MAPK14, AURKB, CDK4, MAP2K3, PRKCZ, EPHA5, TGFBR2, TLK1, CDK3, CSNK2A1, EPHA3, ACVR2B, EPHA4, MAPK8, CSNK2A2, CLK2, PAK6, INSR, AURKA, PRKCA, STK24, PRKCD, TENT4A, PRKAA1, CDC42BPA, DMPK, STK3, CSNK1D, MAPK7, PRKCQ, PRKCG, MAPK3, CDK2, MAPK11, IGF1R
Column: 1478-811X-11-30-S1.xlsx-networKIN_result-Kinase_Gene_Symbol
Caption: that Gab2 is phosphorylated on more than 20 Ser/Thr-residues in EGF-stimulated mammary epithelial cells [**1**]  Additional file 1: Table S1Kinase predictions from NetworKin. Amino acid sequences surrounding phosphorylation sites were employed to predict potential kinases responsible for phosphorylation using the NetworKIN algorithm  Click here for file

Paper: PMC3640961
